Gene lists read by software from the paper's tables and supplementary files (Rummagene). Names were converted to human gene symbols, whatever the organism studied; row order is not kept.

Genes (459): RELA, BACH1, HIF1A, MAPK1, CALR, FGFR1, TCF3, UBE2D1, RASSF1, RPL10, TFDP1, DMD, CDC23, PBRM1, ADA2, GRB2, ATF2, ADRA1B, ABL1, SPINT2, PIAS4, IL2RG, HSPA9, TNRC6C, SOX5, SMC5, SOD3, RPS23, E2F3, CSNK1E, IGFBP2, MXI1, RPL35A, FIG4, VPS41, PTPN1, CCNE2, DDIT3, ALG6, PINK1, ERI1, ATG14, RPS6KA3, AMN1, UBE2C, LSM7, LDLRAP1, RPS16, FEN1, RPS11, RPS6, VRK1, CCR4, MRS2, CBX4, IGF1R, MTBP, SENP1, PRKDC, XRCC5, KAT6A, RPS10, RECQL4, RPS12, EP400, APEX1, NLK, SMURF2, CHD1, CBX6, NMT1, IDH2, STAT5A, ILF3, MCM3AP, MSH2, GID8, STK11, ERGIC2, BCAT1, EXO1, TYMS, DEK, SATB1, NAMPT, INSR, BRD7, KCNA3, RAC1, PLAU, RPL23A, MAPKAPK3, USP48, UBN1, HSPD1, UBR2, MXD1, BUB3, HDAC2, SLC25A4, BST1, ANAPC5, CCT8, MYC, PDK1, CCND1, MRPL11, ETS2, RAE1, FOS, FMC1, TXN, TNRC6B, RBBP4, MRC1, HES1, LETM1, RAD51, MRPS10, SGF29, HSPA5, RGS2, SESN1, BAP1, RPL30, MYBL2, ARHGAP18, MDH1, S100A6, RBL2, NEK6, NDRG1, GSR, RAN, YBX1, TOP2B, MNS1, SMC6, POT1, PIN1, RB1, ATG3, MAPK3, ATR, EIF1, SWI5, CDKN1A, PIM1, RPA1, PLCG2, LDB1, CARF, HMGA1, SREBF1, MRPL40, CDK1, DNAJC2, CDK5, PPM1D, AURKB, PLK1, IL7, RBX1, SP1, NR3C1, STAT6, RPS27A, MCM2, RICTOR, IRF5, BUB1B, PHC3, SQSTM1, HAT1, NCOR1, MRPL22, CDK6, FGFR2, FN1, NFKB1, MGAT5, CASP2, COX11, VPS36, IRS1, DPY30, ECRG4, GNAO1, TAF1, SAP30, CDC26, RIT1, ABCA1, C1QA, NFE2L2, PDPK1, FOXO1, RNASET2, JUN, RPL7A, YARS1, FANCD2, ANAPC1, MRE11, RPL29, RARS1, EPC1, HTT, RPL39, YWHAZ, E2F7, UBB, MTOR, ANAPC4, BCL2L1, MED1, MLH1, RPL13A, CDKN2C, EED, CDK4, RRM1, DNMT3A, HNRNPA1, PIK3R1, EWSR1, RPL9, ATM, RPS8, IL7R, TOPBP1, BMAL1, RBL1, IDH1, ARF1, EZH2, RPL5, LBR, TSC22D1, CUL1, GCLM, CCT4, LSM6, BLM, ASS1, SMAD2, HMGB1, TARS1, UBE2E1, PPA2, HSP90AA1, PEX16, FOXO3, MRPL37, JAK2, HSPA8, RPS5, NFKBIA, MSN, HOXB7, MAD2L1BP, ALG5, PTK2B, TMEM135, SPRTN, PCM1, EGR1, CTNNB1, RPL19, PTEN, RAB10, RIF1, MSRA, GPX4, MRPS33, RPL17, SIRT1, AGO1, ZNF148, ACO2, RPS14, RBBP7, HJURP, NFE2L1, AIFM1, PRKCD, PRDX2, RPS3, NF1, PHB2, XBP1, RPL7, CNOT6L, CD2BP2, MDM2, ERCC6, SOD1, BCL2, RRP8, RPS6KB1, TWF1, NUDT1, MSH6, NSMCE2, EP300, H2AX, MAML1, GSTP1, ELP4, EEF2, UBD, PTPN11, SMARCA2, ANXA5, NBN, UHRF1, CREB1, MOV10, UBE3A, ASF1A, RPL23, HYOU1, TPP1, TMEM140, DPH1, AGO4, EHMT1, YY1, IGFBP7, TNRC6A, SDHB, CABIN1, RPL3, PIK3CA, MAP2K1, CD44, EDEM1, SKIL, DNM1L, CEBPB, TERF1, CENPA, CTBP1, RPS15, LMNB1, PAK1, SMAD7, PARP1, KDM2B, CDK2, IKBKB, MFN1, APP, MAP3K1, EEF1B2, MAPK8, ERF, RPL37A, ATF7IP, PDGFB, SMAD4, PPP1CA, PRDX1, HELLS, RPS26, AGO2, JDP2, HEXA, MAP4K4, PRKCA, CKB, HTRA2, CDC42, KIF2C, KIT, MPC1, PLAUR, IRF7, MAP3K5, TP53BP1, POLA1, RHOA, LGALS9, AHCYL2, E2F2, SOD2, FBP1, MNT, SMAD5, IL15, HAVCR2, PEX2, ZMAT3, MTCH1, DIS3, BUB1, HMGB2, BRCA2, KEAP1, NGFR, TOP1, ATF6, CDKN2B, IRF3, GRN, HBP1, DNA2, RFX1, APTX, IL12B, EEF1A1, HSF1, PHB1, ILK, SRSF3, ARG2, FIS1, TPM1, SDHC, CIP2A, PEBP1, RBM38, CREBBP, COQ2, CHEK1, DKC1, ID2, DUSP6, NCOR2, MAD2L1, MCL1, TPP2, ID1, ZMPSTE24, SNX3, AKT1, TOP2A, MEMO1, PSEN1, MRPS9, PCNA, STAT5B, BMI1, BRAF, OPA1, MAP2K3, BIRC5, STAT1, PRKAR2B, UBE2I, MAX, PMCH, CTSZ, TP53, MAPK14, ZBTB7A, BRCA1, ETS1, WRN
Column: Table1.xls-Table_S7-T1

Genes (438): COQ2, HYOU1, RPL3, ERI1, PCM1, RPL35A, CHEK1, RPL7, IGF1R, AMN1, BMAL1, EDEM1, FOXO3, RPS23, SDHC, SCO1, ATF6, PHB1, NUDT1, CHD1, YBX1, FGFR2, KIF2C, TYMS, KIT, RAE1, OPA1, INSR, BRCA1, NCOR1, TXN, DDIT3, CTBP1, EGR1, RICTOR, MGAT5, TNRC6A, IL7, HESX1, ID1, NFE2L2, XRCC5, RPL29, LETM1, CBX4, VRK1, CDK6, CDK2, PBRM1, RPL13A, RPL17, ABCA1, YWHAZ, DEK, PMCH, S100A6, SMURF2, MRPL4, MAPK3, RBX1, SRSF3, JUN, CALR, PRDX2, PPP1R13B, ATG3, PTPN1, TPM1, EPC1, PCMT1, DNMT3A, HBP1, MEMO1, MFN1, RPL19, NBN, NFKBIA, AURKB, EP400, DBN1, BRCA2, TPP2, RPL30, SDHB, EEF1B2, ARHGAP18, SMAD5, CCND1, CDC27, AGO2, PPP1CA, PDGFB, CTSD, UBR2, MAP2K3, CDKN1A, BCL2L1, RGS2, CBX6, NEIL1, ATR, TMEM135, TRPM2, TERF1, SMAD7, FANCD2, PAK1, CNOT6, CIP2A, H2AX, ANAPC4, LMNB1, UBE3A, BRD7, PIK3R1, DNM1L, COQ7, GMFB, KEAP1, BCAT1, NFE2L1, RASSF1, RNASET2, GSR, POLG, HIF1A, ERGIC2, ETS1, MSH6, ID2, CUL1, PLAU, UHRF1, RPL39, BUB1, APP, FOS, ADA2, DNA2, TOP2A, PLA2R1, MRPL32, RECQL4, ZMYND11, IL12B, RPS11, HSPA5, CBX8, CD2BP2, TNRC6C, MOV10, UBB, SMC5, RPL31, MAML1, NLK, ERRFI1, CDK1, RPS5, TSC22D1, STK11, AMD1, CDKN2C, PRKAR2B, RPS6KB1, SMAD4, SMAD6, TAF1, LSM7, PHC3, NF1, MRPL47, MRPS33, IRF5, ATG5, PML, ILF3, SOD1, BIRC5, PRKDC, STAT1, ILK, MRPS9, UBE2E1, EHMT2, UBE2I, BLM, C1QA, PARP1, CDK4, CKB, NFKB1, PINK1, MNT, DGAT1, CDC26, MYBL2, BAK1, NAMPT, SLC25A4, SMARCA2, EP300, MAP4K4, NEK6, RPL9, FOXO1, RBBP7, CTSZ, CNOT6L, SAP30, HELLS, CISD2, MDH1, SATB1, IKBKB, HMGA1, GID8, HES1, PEX16, HMGB2, RBL2, HSF1, SOD2, POT1, MXD1, AR, HDAC2, RPL7A, TPP1, ACO2, UBD, TNRC6B, IGF1, EIF1, RPS6, ANXA5, MPC1, FEN1, MSH2, RHOA, RPS16, NSMCE2, ZMAT3, MSN, CDKN2B, XBP1, PLK1, MCM3AP, LSM6, MTCH1, DMD, MCM2, PDP1, ECRG4, RPS10, RIF1, ASB1, EZH2, PTK2, CHEK2, VPS41, CREB1, E2F2, RPS26, KAT6A, STAT5B, MRPL11, MRPL22, SWI5, RPA1, RPS12, ZBTB7A, ALG6, GRB2, SOX5, CABIN1, MCL1, PDK1, DUSP6, PIM1, PIN1, SPINT2, GSTP1, GPC1, EXO1, AGPAT2, LDB1, ERCC5, TOP1, HAVCR2, CCT8, GPX4, RPL10, MAP3K5, RBL1, LGALS9, E2F3, ZNF148, FN1, MSRA, EEF1A1, BUB1B, ETS2, MNS1, APEX1, HOXB7, PRKCD, HAT1, TCF3, EHMT1, SESN1, SP1, TRAP1, PTPN11, UBE2C, MINK1, ASF1A, NR3C1, RPS6KA3, TFDP1, PIK3CA, GRN, HSPD1, RAB10, RPL23, PPA2, LBR, CBX2, ISM1, RBM38, TOPBP1, SGF29, HSPA8, PEBP1, ATM, YARS1, ATF2, FMC1, MRPL40, EEF2, USP48, IRF7, MAP3K1, PIK3CB, HNRNPA1, SQSTM1, CENPA, RPS3, ENG, TMEM140, MYC, ATF7IP, PIAS4, WWP1, JAK2, IDH1, BACH1, RPS14, DKC1, MLH1, BUB3, RXRB, RAD51, RBBP4, KCNA3, E2F7, RRM1, CCT4, ERF, PPM1D, STAT6, EWSR1, HTT, PRDX3, TOP2B, MAPK14, SKIL, MAD2L1, DNAJC2, CREBBP, AIMP2, RPL5, KDM2B, RPL23A, ARG2, PLCG2, MRE11, TP53, HMGB1, RPS27A, MAPKAPK3, HEXA, CLN3, IL2RG, ASS1, AKT1, FH, DPY30, RNF114, HRAS, RAC1, RPS8, HMGA2, SNX3, HJURP, PEX2, CD44, GNAO1, HSP90AA1, MRPL37, CTNNB1, MED1, SMC6, IRF3, EED, IDH2, PRDX1, RAN, CCNE2, VPS8, IL7R, BCL2, TEP1, SREBF1, PHB2, CRTC1, MRPS10, SNCG, HSPA9, NMT1, TP53BP1, POLA1, FGFR1, MAP2K1, TARS1, RARS1, RPS15, CCR4
Column: Table1.xls-Table_S7-T2

Genes (483): PCMT1, ATF2, LBR, HBP1, MAP4K4, MAPK3, CCN1, DNMT3A, EXO1, SMAD4, RPL9, STAT6, TP53BP1, FEN1, RPL31, DGAT1, PDP1, TBX3, PTGS2, BACH1, NGFR, GNAO1, IGF1R, NEK6, AURKB, HMGB2, DNA2, RBL1, EEF2, RPL10, HYOU1, IL7R, BUB1, CHEK2, IDH2, RPL7, SGF29, BLM, PIK3R1, PDK1, BCAT1, TRPM2, IGFBP7, NR3C1, MRPL22, ASB1, PHB1, NAMPT, ATF7IP, TDP1, PBRM1, NF1, NFKB1, SMC6, PPA2, SCO1, SMAD6, ETS2, IRF7, FMC1, MXD1, ATM, TOP2B, HNRNPA1, TP53, BCL2L1, SENP1, ALG3, E2F7, MYBL2, IL12B, RIF1, GRN, SMURF2, PIK3CA, PTEN, MTCH1, HAVCR2, MSH6, YARS1, MGAT5, PRDX2, STAT5A, CCT4, CTSZ, SKIL, LSM6, HSPA5, RAE1, APEX1, MAPK14, UBR2, STK11, VCP, AGO1, UBE2E1, CENPA, PTK2B, PHC3, SATB1, SOD3, RPS5, PIM1, ABI3BP, CDKN2C, TOPBP1, MINK1, RPS8, SWI5, SDHC, MAP2K1, CD44, TRAP1, HSPD1, BIRC5, PIAS4, TYMS, RPL13A, GRB2, PTPN11, MTOR, SOD2, MAPK1, MAPKAPK3, MRPL4, UBE2C, FOS, PINK1, ASF1A, ATR, TMEM140, ID1, UBB, KIF2C, SQSTM1, KDM2B, PARP1, EP300, DNM1L, MRPL17, XRCC5, TFDP1, HSPA9, ZMYND11, EED, MTBP, MAP2K3, NFE2L2, MAP3K1, SMARCA2, RAN, VPS41, DEK, CDKN1A, DBN1, GPX4, AGPAT2, NBN, TERT, MAPK8, CLU, ZBTB7A, HSPB1, DUSP6, USP48, BAP1, TEP1, ALG5, RPL29, PLAU, TIMM23, YY1, H2AX, TNRC6B, IDH1, LSM7, CCT8, HEXA, EWSR1, FMO2, DKC1, EFEMP1, SLC25A4, CTNNB1, RPS10, CDK2, LETM1, PIN1, HMGB1, CDK6, TNRC6C, XBP1, CUL1, AMD1, BUB1B, EP400, BUB3, AHCYL2, JAK2, MRPS30, VRK1, MRPL11, RPS6KA3, PTPN1, TERF1, TWF1, RNF114, STAT1, RBM38, CREBBP, BMAL1, AGTR1, HOXC4, IRF5, ARHGAP18, RICTOR, GMFB, SMAD1, ZNF148, MRE11, PPP1CA, ENG, EDEM1, LGALS9, PIK3CB, TINF2, EIF1, DMD, EPS8, IL7, UBD, FAT4, RPS15, FN1, ANAPC4, CREB1, NMT1, PRDX3, GSR, PLA2R1, RPL17, ELN, PSEN1, EHMT1, FXN, WNT5A, FGF2, CKB, CAVIN1, CHEK1, SP1, CNOT6L, RARS1, EZH2, IGF1, MEMO1, SSTR3, ATG14, ERI1, RAC1, HSF1, PRKCD, EPC1, MAD2L1, E2F2, HDAC2, MSRA, RASSF1, MRPS10, GID8, EEF1A1, AGO4, CTSD, NTN4, TMEM135, RPA1, INSR, HMGA1, RET, RBBP7, RPS12, BRD7, ILF3, RPL23, PHB2, SRSF3, CACNA1A, COL1A1, PEX16, TPM1, ABL1, ARG2, HESX1, UHRF1, CCNE2, MFN1, RPL3, TSC22D1, MCM3AP, DPY30, MDM2, PRKAR2B, KIR2DL4, FH, GPC1, MYC, EEF1B2, VMA21, UCHL1, YBX1, FOXO1, SNX3, FIS1, APP, PDGFRB, KEAP1, RPS6, HES1, ADA2, CCR4, FGFR1, GHR, PCM1, RXRB, RPL5, AKT1, COQ7, IRF3, RRP8, WWP1, RBX1, RPL30, YWHAZ, POLG, RCAN1, MSH2, HOXB7, IL2RG, SREBF1, HJURP, EGR1, RPS6KB1, MPC1, SNCG, UBE2I, COQ2, RPL23A, S100A6, SOD1, CHD1, TPP1, IKBKB, GCLM, PDGFRA, LDB1, VTA1, IGFBP3, POT1, BCL2, NCOR1, RPS3, SDHB, MAML1, RHOA, NDRG1, RAB10, LMNB1, RECQL4, CTBP1, ERGIC2, PRKCA, AR, ABCA1, SMAD7, NEIL1, TXN, NCOR2, VEGFA, ATG3, ACD, TCF3, JUN, AIMP2, CISD2, PRDX1, HAT1, CIP2A, RPS16, MCL1, RPS26, ILK, MNS1, PEX2, OPA1, RPS11, SMAD5, JDP2, FOXO3, CD2BP2, PLK1, HELLS, SESN1, CCND1, RRM1, RPL39, CNOT6, CDK1, MRPL40, SPINT2, PTK2, RBBP4, SMC5, KCNA3, E2F3, MRPS33, HMGA2, CBX2, RPS27A, RPS14, TOP1, PML, STAT5B, EGFR, TARS1, ANXA5, TOP2A, MCM2, NFKBIA, RPL7A, RAD51, ANAPC5, GSTP1, MRPL32, SAP30, IGFBP5, ETS1, MNT, TPP2, PEBP1, MOV10, PRKDC, IDO1, KIT, RPL35A, DPH1, RNF2, AGO2, RNASET2, PAK1, CALR, RPS23, BRCA2, MRC1, MED1, BRCA1, GPD2, MDH1, ERF, CDKN2B, RBL2, GJA1, SIRT1, CDK4, HSP90AA1, MSN, CABIN1, C1QA, NUDT1, FANCD2, RPL19, HIF1A, ID2, TNRC6A, HTT, PLCG2, AIFM1, NSMCE2, NFE2L1, RGS2, HSPA8, KAT6A, PDGFB, DNAJC2
Column: Table1.xls-Table_S7-T3

Genes (484): PAK1, TERF1, HYOU1, MRPS33, IDH2, CTSD, GTF2H2, NCOR2, PDGFB, RBBP7, PTK2B, JDP2, HMGB1, EXO1, TMEM135, LSM7, CTNNB1, TFDP1, RICTOR, TIMM23, RIF1, RPS3, XBP1, STAT5B, DNM1L, WNT5A, CTSZ, NOX4, RPL10, PCM1, RHOA, PRKDC, SCO1, BRCA1, RPS12, PIM1, LDB1, ATG14, TAF1, SMARCA2, MTBP, CDK1, GRB2, MSH2, HOXC4, ATF2, EEF1A1, CBX2, CISD2, SNX3, NFE2L2, FMO2, MAP2K1, EPS8, HRAS, CENPA, PTPN1, AIMP2, RPS26, CNOT6L, HGF, RNF114, ANAPC5, BCL2, ANAPC1, UBE2C, ALG12, LDLRAP1, PBRM1, IRF7, CCR4, TNRC6B, UBB, GPX4, NMT1, POT1, ARF1, HSPA8, MED1, JUN, UHRF1, BUB1B, CCN1, MRPL4, MRPL47, MAP3K1, RBM38, HSP90AA1, UBD, MFN1, RPL23A, CTBP1, KEAP1, ID1, MSRA, DMD, KCNA3, SMAD5, MRPS10, SKIL, HELLS, FOS, GSTP1, MTOR, MAML1, PLCG2, TNRC6C, AMN1, CHD1, GSK3A, COL1A1, RPL5, SMAD6, E2F2, DUSP6, RASSF1, PLA2R1, IRS1, HJURP, RPS10, TRAP1, CMKLR2, PDGFRB, RPL31, YWHAZ, ASF1A, RFX1, RPL13A, CD44, ARG2, SP1, DEK, CHEK1, GHR, MNS1, ECRG4, MRPL37, PDK1, BRCA2, TARS1, RPS23, ZMYND11, HMGA2, PIN1, RPS14, GMFB, NSUN5, ERF, HNRNPA1, RAC1, NDRG1, ADA2, SDHC, ID2, ACD, TSC22D1, NTN4, MDH1, RPL17, RPL29, NFKB1, APTX, XRCC5, PHC3, HSF1, MAP3K5, SWI5, TPM1, GID8, YY1, SAP30, CSNK1E, ENG, RBX1, MGAT5, MAPK1, CKB, MTCH1, FGF2, C1QA, RPS8, UBR2, DPH1, IGF1R, MECP2, MCL1, CIP2A, KIF2C, BUB3, EDEM1, CEBPG, CDKN1A, BCL2L1, RBBP4, CACNA1A, PTEN, S100A6, CDK4, TOP2A, SOD2, FOXO3, MSN, SLC25A4, RPS15, STAT6, HMGB2, SENP1, RPL7, RELA, TOP2B, EGFR, LMNB1, BCAT1, RPS6KB1, PDP1, LBR, TOP1, RPL35A, NF1, MPC1, RRP8, TNRC6A, IRF3, ANXA5, STAT1, CD2BP2, LGALS9, GCLM, RPS6KA3, ABI3BP, UBN1, PRDX2, HIF1A, MAPKAPK3, RBL2, RPS11, ARHGAP18, PPA2, HBP1, MRPS9, MNT, NBN, ZFP1, MAPK3, MAX, RPL3, TP53, BACH1, EHMT1, ETS2, NEK6, EZH2, SGF29, SMC5, CDC27, CDK5, HAT1, PRDX1, VRK1, CSNK2A1, ZNF148, DGAT1, MAP4K4, PDGFRA, BMAL1, EFEMP1, CALR, VTA1, CDK2, TERT, RGS2, AHCYL1, CREBBP, ATF7IP, INSR, MAD2L1BP, RPS27A, CBX4, TXN, FOXO1, PEX16, PIK3CB, VCP, ADRA1B, HSPA5, BIRC5, HDAC2, MYC, FMC1, YBX1, CCNE2, RPA1, TBX3, RPS16, CABIN1, ABL1, EEF2, NUDT1, NFE2L1, EP300, STK11, FGFR1, ANAPC4, HTT, SOD3, EHMT2, E2F3, ETS1, PHB1, SNCG, BRD7, HSPD1, SMAD7, MOV10, RPL7A, RAF1, DKC1, RPL23, PEX2, RPL19, EPC1, TPP2, PLK1, ALG6, WWP1, RPL30, KIR2DL4, VMA21, TPP1, MSH6, RPL39, AGPAT2, SDHB, TCF3, EEF1B2, RECQL4, TERF2IP, POLG, DIS3, ATM, SPINT2, FN1, DNM1, RCAN1, EIF1, ATR, RAE1, SREBF1, RNASET2, MLH1, MRPL22, SQSTM1, MRE11, ERCC6, SMC6, UBE2E1, CAVIN1, HAVCR2, IRF5, MCM2, OPA1, CLN3, FIS1, CLOCK, NFKBIA, ZBTB7A, BUB1, ISM1, ERCC5, IGFBP7, TMEM140, ILK, KDM2B, PEBP1, CUL1, IL7, FANCD2, CDK6, SMAD4, KAT6A, FEN1, CCT8, TP53BP1, DBN1, GPC1, APEX1, MRPL40, JAK2, TOPBP1, MRPL11, H2AX, AGO2, CDC26, SIRT1, SMAD1, CNOT6, MXD1, SMN1, MAP2K3, PLAU, PPP1CA, SATB1, PTPN11, BLM, PARP1, RPL9, LSM6, PIK3R1, SESN1, NAMPT, SMURF2, ERI1, IKBKB, CCT4, PRDX3, CBX8, HEXA, HMGA1, E2F7, TEP1, MAD2L1, COQ7, UBE2I, VEGFA, TYMS, RAB10, MEMO1, COQ2, VPS41, DNAJC2, CREB1, HES1, MRC1, GNAO1, EGR1, FH, RRM1, CHEK2, SOD1, EWSR1, CBX6, DPY30, SRSF3, CCND1, TRPM2, DRG1, ERGIC2, NEIL1, AMD1, CDKN2C, PHB2, PTK2, NR3C1, IGF1, RPS5, NCOR1, ILF3, RAD51, AURKB, ELN, IL7R, RPS6, PCMT1, APP, ABCA1, DNMT3A, ATG3, CARF, GSR, PML, NSMCE2, IL2RG, PRKCD, DNA2, MSH3, UBE3A, SOX5, RBL1, MYBL2, ING1, RAN, PRKAR2B, FAT4, PIAS4
Column: Table1.xls-Table_S7-T4

Genes (308): TOP1, MRPS9, AGO1, MCM3AP, HJURP, CDK1, NBN, CDKN2C, POLA1, HSP90AA1, UBE2C, SLC25A4, IGF1R, RBBP7, PIM1, FOXO1, RPS6, MAPK14, CSNK1E, AGO2, CUL1, STK11, NLK, UBE2D1, CABIN1, AIFM1, MRS2, FIG4, CHEK1, ACO2, PSEN1, RAB10, BRCA2, MDH1, NSMCE2, MSH6, MLH1, PDGFB, ADRA1B, TOP2A, MOV10, SKIL, CIP2A, ELP4, CDC26, ATF6, LSM6, PPM1D, RPL7, LGALS9, PEX2, KEAP1, SMARCA2, RAC1, MRPL37, CDK6, UBE2I, MRPS33, MAPKAPK3, SOD1, RPL37A, SOD2, SMURF2, SMAD4, TP53, ARG2, UBB, RPL9, APTX, PHB2, BUB1B, EHMT1, ILF3, GNAO1, RPS26, PCNA, ATF2, SWI5, BUB1, ZMPSTE24, SMAD5, FEN1, EIF1, MNS1, EWSR1, CDK4, DNA2, TARS1, TFDP1, DDIT3, NFKB1, SDHC, MDM2, MGAT5, NR3C1, BCL2, VRK1, GPX4, EXO1, PEBP1, MAPK3, AHCYL2, MAP3K1, MRPL11, RPS11, SOX5, TNRC6A, AMN1, RPS23, NUDT1, PRKAR2B, PAK1, ERI1, PTPN11, RPL19, RRP8, ZNF148, NEK6, GSR, MAPK8, UBE2E1, CDK2, DIS3, CHD1, WRN, ARF1, RPL10, AGO4, IGFBP2, BMI1, RPL23A, RPS15, PLAUR, KCNA3, RNASET2, FN1, HIF1A, SPINT2, RPL13A, IL15, PDK1, CNOT6L, DKC1, CCT4, BRCA1, RPS6KA3, MTBP, PEX16, MPC1, GRB2, TERF1, TOP2B, H2AX, PLK1, MAP4K4, ATR, DNAJC2, CTBP1, KIF2C, RBX1, TPP2, HMGB1, RPS16, PIAS4, HTRA2, ANAPC5, GID8, RBL1, RAN, RPA1, HSPA8, DUSP6, PRDX1, PIK3R1, SIRT1, BST1, PPP1CA, IDH2, PBRM1, RPS8, RPL35A, NF1, CD2BP2, UHRF1, POT1, RPS3, RELA, NFE2L2, IRS1, FIS1, ABCA1, SGF29, ANAPC1, HELLS, SP1, SATB1, PARP1, LBR, ATG3, SRSF3, MXI1, MCM2, RB1, RGS2, LSM7, ASS1, DNM1L, PDPK1, CASP2, E2F7, HBP1, PIN1, EEF1B2, ARHGAP18, NFKBIA, IL7R, BAP1, CARF, RPS14, PINK1, IKBKB, CDC42, COX11, MRPL40, SMC5, HSPD1, RAD51, INSR, ID2, BUB3, DEK, MAD2L1, MAD2L1BP, CDK5, YARS1, BRAF, CDC23, PHB1, PTEN, RBBP4, SPRTN, RPS12, EZH2, FGFR1, YWHAZ, BIRC5, FBP1, ANXA5, AKT1, RPS6KB1, MAX, STAT1, NDRG1, JUN, BRD7, CEBPB, NCOR2, LMNB1, HAT1, MAP2K1, MTCH1, PTPN1, MEMO1, BCL2L1, GSTP1, TOPBP1, TCF3, MYBL2, XRCC5, MXD1, TYMS, CD44, NMT1, DPY30, CENPA, ABL1, USP48, SMC6, CKB, SAP30, XBP1, ERCC6, MSN, E2F3, AURKB, CDKN1A, E2F2, VPS36, RPL39, ZBTB7A, SMAD2, PPA2, FOS, LDLRAP1, ETS2, ETS1, EGR1, UBE3A, ALG6, DPH1, RIT1, SMAD7, STAT6, HMGA1, HMGB2, FANCD2, IL2RG, TXN
Column: Table1.xls-Table_S9-Unnamed_1

Paper: PMC12855143 (part 2 of 2)
